Source: Rummagene, which extracts columns of genes from supplementary tables. Genes are given as human symbols even where the study used another organism, and not in the table's order.

Genes (10): PRDM1 TP53 SPEN NOTCH1 CHD2 NOTCH2 FBXW7 PIM1 DDX3X MYD88
Column: DataSheet_1.xlsx-Supplementary_table_1-Supplementary_table_1_The_59_gene_list
Caption: generation sequencing (NGS) of the cfDNA samples (Shanghai Rightongene Bio-tech Co. Ltd, Shanghai, China; **Supplementary Table 1**)  Click here for additional data file

Genes (10): TNFRSF14 BRAF CD58 B2M STAT6 CREBBP EZH2 EP300 KMT2D TNFAIP3
Column: DataSheet_1.xlsx-Supplementary_table_1-Unnamed_1
Caption: generation sequencing (NGS) of the cfDNA samples (Shanghai Rightongene Bio-tech Co. Ltd, Shanghai, China; **Supplementary Table 1**)  Click here for additional data file

Genes (10): CD79B TCF3 XPO1 BCL2 CARD11 MYC GNA13 ID3 MEF2B ITPKB
Column: DataSheet_1.xlsx-Supplementary_table_1-Unnamed_2
Caption: generation sequencing (NGS) of the cfDNA samples (Shanghai Rightongene Bio-tech Co. Ltd, Shanghai, China; **Supplementary Table 1**)  Click here for additional data file

Genes (10): LRP1B PCLO EGR2 MAP2K1 ATM ARID1A CCND1 BIRC3 KRAS CCND3
Column: DataSheet_1.xlsx-Supplementary_table_1-Unnamed_3
Caption: generation sequencing (NGS) of the cfDNA samples (Shanghai Rightongene Bio-tech Co. Ltd, Shanghai, China; **Supplementary Table 1**)  Click here for additional data file

Genes (10): CCND2 POT1 H1-4 TBL1XR1 IKBKB BCOR SAMHD1 CD36 SF3B1 PIK3CA
Column: DataSheet_1.xlsx-Supplementary_table_1-Unnamed_4
Caption: generation sequencing (NGS) of the cfDNA samples (Shanghai Rightongene Bio-tech Co. Ltd, Shanghai, China; **Supplementary Table 1**)  Click here for additional data file

Genes (9): RIPK1 MED12 NRAS KLHL6 RET ZMYM3 TGM7 SIN3A NSD2
Column: DataSheet_1.xlsx-Supplementary_table_1-Unnamed_5
Caption: generation sequencing (NGS) of the cfDNA samples (Shanghai Rightongene Bio-tech Co. Ltd, Shanghai, China; **Supplementary Table 1**)  Click here for additional data file

Genes (47): NSD2 B2M ARID1A TP53 ZMYM3 ITPKB SF3B1 IKBKB CD36 MEF2B MED12 NOTCH1 SPEN CHD2 BCL2 CREBBP PRDM1 KLHL6 MYD88 MYC BRAF STAT6 EGR2 CCND3 PIK3CA ID3 ATM EZH2 H1-4 BCOR PIM1 XPO1 PCLO KMT2D CD58 CD79B NOTCH2 KRAS TNFAIP3 GNA13 DDX3X CARD11 EP300 LRP1B TBL1XR1 SIN3A POT1
Column: DataSheet_1.xlsx-Supplementary_table_3-Unnamed_7
Caption: generation sequencing (NGS) of the cfDNA samples (Shanghai Rightongene Bio-tech Co. Ltd, Shanghai, China; **Supplementary Table 1**)  Click here for additional data file

Genes (47): MEF2B ITPKB LRP1B CREBBP SPEN PCLO KLHL6 BCL2 PIM1 SIN3A PRDM1 KMT2D PIK3CA CCND3 MYD88 EZH2 FBXW7 MED12 TBL1XR1 CD36 GNA13 KRAS TP53 ZMYM3 EP300 ID3 NSD2 NOTCH2 CCND1 CD58 MYC ATM IKBKB ARID1A DDX3X NOTCH1 XPO1 MAP2K1 BRAF H1-4 TNFAIP3 RET CARD11 CD79B POT1 CHD2 BCOR
Column: DataSheet_1.xlsx-Supplementary_table_4-Unnamed_7
Caption: generation sequencing (NGS) of the cfDNA samples (Shanghai Rightongene Bio-tech Co. Ltd, Shanghai, China; **Supplementary Table 1**)  Click here for additional data file

Paper: PMC9713409
